Paper: PMC7689867
Gene lists read by software from the paper's tables and supplementary files (Rummagene). Names were converted to human gene symbols, whatever the organism studied; row order is not kept.

Column: JBMR-35-2049.nxml--Gene_symbol
Caption: Table **2**  List of Upstream Regulators of InterestSOCS1STAT5BSMAD3HSF1MEHPPLAU
Genes (18): AVIL, DCAF4, GOLGA7B, LRRC30, MYH2, MYH7, MYL2, MYLK4, MYOZ2, PER2, PER3, PFN2, PTPN3, TNNC1, TNNI1, TNNT1, TPPP3, TRIOBP

Column: JBMR-35-2049.nxml--Upstream_regulator
Caption: Table **2**  List of Upstream Regulators of InterestSOCS1STAT5BSMAD3HSF1MEHPPLAU
Genes (5): HSF1, PLAU, SMAD3, SOCS1, STAT5B
